Paper: PMC5773659
Source: Rummagene, which extracts columns of genes from supplementary tables. Genes are given as human symbols even where the study used another organism, and not in the table's order.

Column: 401_2017_1785_MOESM8_ESM.xlsx-RBP-distances-Table_S4_Distance_matrix_for_centroids_between_two_RBPs
Caption: Supplementary material 8 (XLSX 23618 kb)
Genes (1470): A1CF, AAR2, AARS1, AARS2, AARSD1, ABCE1, ABCF1, ABT1, ACIN1, ACO1, ADAD1, ADAD2, ADAR, ADARB1, ADARB2, ADAT1, ADAT2, ADAT3, AEN, AFF1, AFF2, AFF3, AFF4, AGFG1, AGO1, AGO2, AGO3, AGO4, AIMP1, AIMP2, AKAP1, AKAP17A, AKAP8, AKAP8L, ALKBH1, ALKBH5, ALKBH8, ALYREF, ANG, ANGEL1, ANKHD1, ANKRD17, APEX1, API5, APOBEC1, APOBEC2, APOBEC3F, APOBEC3G, APOBEC3H, APOBEC4, APTX, AQR, ARHGEF28, ARL6IP4, ASCC1, ASH1L, ATXN1, ATXN1L, ATXN2, ATXN2L, AUH, AZGP1, BARD1, BAZ2A, BAZ2B, BCDIN3D, BCLAF1, BICC1, BMS1, BOLL, BOP1, BRCA1, BRIX1, BUD13, BYSL, BZW1, BZW2, C11orf68, C1D, C1QBP, CACTIN, CALR, CALR3, CANX, CAPRIN1, CAPRIN2, CARHSP1, CARS1, CARS2, CASC3, CAVIN1, CCAR1, CCAR2, CCDC59, CCDC86, CCNT1, CCNT2, CD2BP2, CDC40, CDC5L, CDK5RAP1, CDK9, CEBPZ, CELF1, CELF2, CELF3, CELF4, CELF6, CHERP, CHTOP, CIRBP, CLASRP, CLK1, CLK2, CLK3, CLK4, CLP1, CMSS1, CMTR1, CMTR2, CNBP, CNOT1, CNOT10, CNOT2, CNOT3, CNOT4, CNOT6, CNOT6L, CNOT7, CNOT8, CNOT9, CNP, CPEB1, CPEB2, CPEB3, CPEB4, CPSF1, CPSF2, CPSF3, CPSF4, CPSF6, CPSF7, CRNKL1, CRYZ, CSDC2, CSDE1, CSTF1, CSTF2, CSTF2T, CSTF3, CTIF, CTU1, CTU2, CWC15, CWC22, CWC25, CWC27, CWF19L1, CWF19L2, DALRD3, DAP3, DARS1, DARS2, DAZ1, DAZ2, DAZ3, DAZ4, DAZAP1, DAZL, DBR1, DCAF13, DCP1A, DCP1B, DCP2, DCPS, DDX1, DDX10, DDX17, DDX18, DDX19A, DDX19B, DDX20, DDX21, DDX23, DDX24, DDX25, DDX27, DDX28, DDX31, DDX39A, DDX39B, DDX3X, DDX3Y, DDX4, DDX41, DDX42, DDX43, DDX46, DDX47, DDX49, DDX5, DDX50, DDX51, DDX52, DDX53, DDX54, DDX55, DDX56, DDX59, DDX6, DDX60, DDX60L, DEK, DENR, DGCR8, DHX15, DHX16, DHX29, DHX30, DHX32, DHX33, DHX34, DHX35, DHX36, DHX37, DHX38, DHX40, DHX57, DHX58, DHX8, DHX9, DICER1, DIMT1, DIS3, DIS3L, DIS3L2, DKC1, DNAAF2, DNAAF6, DNAJC17, DNAJC21, DND1, DNMT1, DNMT3B, DNTTIP2, DQX1, DRG1, DRG2, DROSHA, DUS1L, DUS2, DUS3L, DUS4L, DUSP11, DXO, DYNC1H1, DYNLL1, DZIP1, DZIP1L, DZIP3, EARS2, EBNA1BP2, EDC3, EDC4, EED, EEF1A1, EEF1A2, EEF1AKMT2, EEF1B2, EEF1D, EEF1E1, EEF1G, EEF2, EEF2K, EEFSEC, EFTUD2, EIF1, EIF1AD, EIF1AX, EIF1AY, EIF1B, EIF2A, EIF2AK1, EIF2AK2, EIF2AK3, EIF2AK4, EIF2B1, EIF2B2, EIF2B3, EIF2B4, EIF2B5, EIF2D, EIF2S1, EIF2S2, EIF2S3, EIF3A, EIF3B, EIF3C, EIF3D, EIF3E, EIF3G, EIF3H, EIF3I, EIF3J, EIF3K, EIF3L, EIF3M, EIF4A1, EIF4A2, EIF4A3, EIF4B, EIF4E, EIF4E1B, EIF4E2, EIF4E3, EIF4ENIF1, EIF4G1, EIF4G2, EIF4G3, EIF4H, EIF5, EIF5A, EIF5A2, EIF5AL1, EIF5B, EIF6, ELAC1, ELAC2, ELAVL1, ELAVL2, ELAVL3, ELAVL4, EMG1, ENDOG, ENDOU, ENDOV, ENOX1, ENOX2, EPRS1, ERAL1, ERI1, ERI2, ERI3, ERN1, ERN2, ESF1, ESRP1, ESRP2, ESS2, ETF1, EWSR1, EXO1, EXOG, EXOSC1, EXOSC10, EXOSC2, EXOSC3, EXOSC4, EXOSC5, EXOSC6, EXOSC7, EXOSC8, EXOSC9, EZH2, FAM120A, FAM120B, FAM120C, FARS2, FARSA, FARSB, FASTK, FASTKD1, FASTKD2, FASTKD3, FASTKD4, FAU, FBL, FBXO17, FCF1, FIP1L1, FMR1, FRG1, FTO, FTSJ1, FTSJ3, FUBP1, FUBP3, FUS, FXR1, FXR2, FYTTD1, G3BP1, G3BP2, GAPDH, GAR1, GATB, GATC, GCFC2, GEMIN2, GEMIN4, GEMIN5, GEMIN6, GEMIN7, GEMIN8, GFM1, GFM2, GLE1, GNL1, GNL2, GNL3, GNL3L, GPATCH1, GPATCH4, GPATCH8, GPKOW, GRSF1, GRWD1, GSPT1, GSPT2, GTF2F1, GTF3A, GTPBP1, GTPBP10, GTPBP2, GTPBP3, GTPBP4, GUF1, HABP4, HARS1, HARS2, HBS1L, HDLBP, HEATR1, HELZ, HELZ2, HENMT1, HEXIM1, HEXIM2, HINT3, HNRNPA0, HNRNPA1, HNRNPA2B1, HNRNPA3, HNRNPAB, HNRNPC, HNRNPCL1, HNRNPD, HNRNPDL, HNRNPF, HNRNPH1, HNRNPH2, HNRNPH3, HNRNPK, HNRNPL, HNRNPLL, HNRNPM, HNRNPR, HNRNPU, HNRNPUL1, HNRNPUL2, HTATSF1, IARS1, IARS2, IFIH1, IFIT1, IFIT1B, IFIT2, IFIT3, IFIT5, IGF2BP1, IGF2BP2, IGF2BP3, IGHMBP2, ILF2, ILF3, IMP3, IMP4, INTS1, INTS10, INTS11, INTS12, INTS2, INTS3, INTS4, INTS5, INTS6, INTS6L, INTS7, INTS8, INTS9, IPO11, IPO13, IPO4, IPO5, IPO7, IPO8, IPO9, IREB2, ISG20, ISG20L2, ISY1, JAKMIP1, KARS1, KAT8, KGD4, KHDC1, KHDRBS1, KHDRBS2, KHDRBS3, KHNYN, KHSRP, KIN, KPNB1, KRR1, L1TD1, LARP1, LARP1B, LARP4, LARP4B, LARP6, LARP7, LARS1, LARS2, LAS1L, LCMT2, LENG9, LIN28A, LIN28B, LONP1, LRPPRC, LRRC47, LRRFIP1, LRRFIP2, LSG1, LSM1, LSM10, LSM11, LSM12, LSM14A, LSM14B, LSM2, LSM3, LSM4, LSM5, LSM6, LSM7, LUC7L, LUC7L2, LUC7L3, LUZP4, MAEL, MAGOH, MAGOHB, MAK16, MARF1, MARS2, MATR3, MAZ, MBNL1, MBNL2, MBNL3, MCTS1, MECP2, MEPCE, METTL1, METTL14, METTL2B, METTL3, METTL5, MEX3A, MEX3B, MEX3C, MEX3D, MIF4GD, MKRN1, MKRN2, MKRN3, MOV10, MOV10L1, MPHOSPH10, MPHOSPH6, MRM1, MRM2, MRM3, MRPL1, MRPL10, MRPL11, MRPL12, MRPL13, MRPL14, MRPL15, MRPL16, MRPL17, MRPL18, MRPL19, MRPL2, MRPL20, MRPL21, MRPL22, MRPL23, MRPL24, MRPL27, MRPL28, MRPL3, MRPL30, MRPL32, MRPL33, MRPL34, MRPL36, MRPL37, MRPL38, MRPL39, MRPL4, MRPL40, MRPL41, MRPL42, MRPL43, MRPL44, MRPL45, MRPL46, MRPL47, MRPL48, MRPL49, MRPL50, MRPL51, MRPL52, MRPL53, MRPL55, MRPL58, MRPL9, MRPS10, MRPS11, MRPS12, MRPS14, MRPS15, MRPS16, MRPS17, MRPS18A, MRPS18B, MRPS2, MRPS21, MRPS22, MRPS23, MRPS24, MRPS26, MRPS27, MRPS30, MRPS31, MRPS33, MRPS34, MRPS35, MRPS5, MRPS6, MRPS7, MRPS9, MRRF, MRTO4, MSI1, MSI2, MSL3, MTFMT, MTG1, MTHFSD, MTIF2, MTIF3, MTO1, MTPAP, MTREX, MTRF1, MTRF1L, MTRFR, MVP, MYEF2, N4BP1, NAA38, NAF1, NANOS1, NANOS2, NANOS3, NARS1, NARS2, NAT10, NCBP1, NCBP2, NCBP3, NFX1, NGDN, NHP2, NIFK, NIP7, NKRF, NMD3, NOA1, NOB1, NOC2L, NOC3L, NOCT, NOL10, NOL11, NOL12, NOL3, NOL6, NOL7, NOL8, NOL9, NOLC1, NOM1, NONO, NOP10, NOP14, NOP16, NOP2, NOP53, NOP56, NOP58, NOP9, NOVA1, NOVA2, NPM1, NPM2, NPM3, NR0B1, NSA2, NSRP1, NSUN2, NSUN3, NSUN4, NSUN5, NSUN6, NSUN7, NUCLEOLIN, NUDT16, NUDT16L1, NUDT21, NUFIP1, NUFIP2, NUP153, NUP42, NUTF2, NXF1, NXF2, NXF2B, NXF3, NXT1, NXT2, NYNRIN, OAS1, OAS2, OAS3, OASL, PA2G4, PABPC1, PABPC1L, PABPC3, PABPC4, PABPC4L, PABPC5, PABPN1, PABPN1L, PAIP1, PAIP2, PAIP2B, PAN2, PAN3, PAPOLA, PAPOLB, PAPOLG, PARK7, PARN, PARP1, PARP12, PARP4, PARS2, PATL1, PATL2, PCBP1, PCBP2, PCBP3, PCBP4, PCF11, PDCD11, PDCD4, PDCD7, PDE12, PEG10, PELO, PES1, PHAX, PHF5A, PHRF1, PIH1D1, PIH1D2, PIN4, PINX1, PIWIL1, PIWIL2, PIWIL3, PIWIL4, PLD6, PLRG1, PNN, PNO1, PNPT1, PNRC2, POLDIP3, POLR1E, POLR1G, POLR2A, POLR2B, POLR2D, POLR2E, POLR2F, POLR2G, POLR2H, POLR2I, POLR2J, POLR2J2, POLR2J3, POLR2K, POLR2L, POLRMT, POP1, POP4, POP5, POP7, PPAN, PPARGC1A, PPARGC1B, PPIE, PPIH, PPIL3, PPIL4, PPP1R10, PPP1R8, PPRC1, PPWD1, PQBP1, PRDX1, PRIM1, PRKDC, PRKRA, PRORP, PRP4K, PRPF18, PRPF19, PRPF3, PRPF31, PRPF38A, PRPF39, PRPF4, PRPF40A, PRPF40B, PRPF6, PRPF8, PRR3, PSIP1, PSMA1, PSMA6, PSPC1, PSTK, PTBP1, PTBP2, PTBP3, PTCD1, PTCD2, PTCD3, PTGES3, PTRH1, PTRH2, PTRHD1, PUF60, PUM1, PUM2, PUM3, PURA, PURB, PURG, PUS1, PUS10, PUS3, PUS7, PWP2, PYM1, QKI, QRSL1, QTRT1, QTRT2, R3HCC1L, R3HDM1, R3HDM2, RAE1, RALY, RALYL, RAMAC, RAN, RANBP17, RANBP2, RANBP6, RARS1, RARS2, RAVER1, RAVER2, RBBP6, RBFOX1, RBFOX2, RBFOX3, RBM10, RBM11, RBM12, RBM12B, RBM14, RBM15, RBM15B, RBM17, RBM19, RBM20, RBM22, RBM23, RBM24, RBM25, RBM26, RBM28, RBM3, RBM33, RBM34, RBM38, RBM39, RBM4, RBM42, RBM43, RBM44, RBM45, RBM46, RBM47, RBM4B, RBM5, RBM6, RBM7, RBM8A, RBMS1, RBMS2, RBMS3, RBMX, RBMX2, RBMXL1, RBMXL2, RBMY1A1, RBPMS, RBPMS2, RC3H1, RC3H2, RCL1, RDM1, REPIN1, REXO1, REXO2, REXO4, RIDA, RIGI, RIOK1, RIOK2, RIOK3, RNASE1, RNASE10, RNASE11, RNASE13, RNASE2, RNASE3, RNASE4, RNASE6, RNASE7, RNASE8, RNASE9, RNASEH1, RNASEH2A, RNASEH2B, RNASEH2C, RNASEK, RNASEL, RNASET2, RNF113A, RNF113B, RNF17, RNGTT, RNH1, RNMT, RNPC3, RNPS1, RO60, RP9, RPF1, RPF2, RPL10, RPL10A, RPL10L, RPL11, RPL12, RPL13, RPL13A, RPL14, RPL15, RPL17, RPL18, RPL18A, RPL19, RPL21, RPL22, RPL22L1, RPL23, RPL23A, RPL24, RPL26, RPL26L1, RPL27, RPL27A, RPL28, RPL29, RPL3, RPL30, RPL31, RPL32, RPL34, RPL35, RPL35A, RPL36, RPL36A, RPL36AL, RPL37, RPL37A, RPL38, RPL39, RPL39L, RPL3L, RPL4, RPL41, RPL5, RPL6, RPL7, RPL7A, RPL7L1, RPL8, RPL9, RPLP0, RPLP1, RPLP2, RPP14, RPP21, RPP25, RPP30, RPP38, RPP40, RPS10, RPS11, RPS12, RPS13, RPS14, RPS15, RPS15A, RPS16, RPS17, RPS18, RPS19, RPS19BP1, RPS2, RPS20, RPS21, RPS23, RPS24, RPS25, RPS26, RPS27, RPS27A, RPS27L, RPS28, RPS29, RPS3, RPS3A, RPS4X, RPS4Y1, RPS4Y2, RPS5, RPS6, RPS7, RPS8, RPS9, RPSA, RPUSD2, RRBP1, RRP1, RRP12, RRP15, RRP1B, RRP36, RRP7A, RRP8, RRP9, RRS1, RSL1D1, RSL24D1, RSRC1, RTCA, RTCB, RTF1, RTL3, RUVBL1, RUVBL2, SAFB, SAFB2, SAMD4A, SAMD4B, SAMHD1, SAP18, SARNP, SARS2, SART1, SART3, SBDS, SCAF1, SCAF11, SCAF4, SCAF8, SECISBP2, SECISBP2L, SEPSECS, SERBP1, SETD1A, SETD1B, SETD7, SETX, SF1, SF3A1, SF3A2, SF3A3, SF3B1, SF3B2, SF3B3, SF3B4, SF3B5, SF3B6, SFPQ, SFSWAP, SHQ1, SIDT1, SIDT2, SKIC2, SKIC8, SLBP, SLC4A1AP, SLIRP, SLTM, SLU7, SMAD1, SMAD2, SMAD3, SMAD4, SMAD5, SMAD6, SMAD7, SMAD9, SMG1, SMG5, SMG6, SMG7, SMG8, SMG9, SMN1, SMN2, SMNDC1, SND1, SNIP1, SNRNP200, SNRNP25, SNRNP27, SNRNP35, SNRNP40, SNRNP70, SNRPA, SNRPA1, SNRPB, SNRPB2, SNRPC, SNRPD1, SNRPD2, SNRPD3, SNRPE, SNRPF, SNRPG, SNRPN, SNU13, SNUPN, SNW1, SON, SPATS2, SPATS2L, SPEN, SPOUT1, SRA1, SRBD1, SREK1, SRFBP1, SRP14, SRP19, SRP54, SRP68, SRP72, SRP9, SRPK2, SRPRA, SRRM1, SRRM2, SRRM3, SRRM4, SRRT, SRSF1, SRSF10, SRSF11, SRSF12, SRSF2, SRSF3, SRSF4, SRSF5, SRSF6, SRSF7, SRSF8, SRSF9, SSB, SSU72, STAU1, STAU2, STN1, STRAP, STRBP, SUB1, SUGP1, SUGP2, SUPT4H1, SUPT5H, SUPT6H, SUPV3L1, SURF6, SUZ12, SWT1, SYF2, SYMPK, SYNCRIP, TAF15, TAF9, TARBP1, TARBP2, TARDBP, TARS1, TARS2, TARS3, TBL3, TCERG1, TCOF1, TDRD1, TDRD10, TDRD12, TDRD3, TDRD5, TDRD6, TDRD7, TDRD9, TDRKH, TEFM, TENT2, TENT4A, TENT4B, TENT5A, TEP1, TERT, TEX13A, TFAM, TFB1M, TFB2M, TFIP11, TGS1, THG1L, THOC1, THOC2, THOC3, THOC5, THOC6, THOC7, THRAP3, THUMPD1, THUMPD2, TIA1, TIAL1, TIPARP, TLR3, TLR7, TLR8, TNPO1, TNPO2, TNPO3, TNRC6A, TNRC6B, TNRC6C, TOE1, TOP1, TOP3B, TPR, TRA2A, TRA2B, TRDMT1, TRIM21, TRIM25, TRIM56, TRIM71, TRIT1, TRMT1, TRMT10A, TRMT10C, TRMT11, TRMT112, TRMT1L, TRMT2A, TRMT44, TRMT5, TRMT6, TRMT61A, TRMT61B, TRMU, TRNAU1AP, TRNT1, TRPT1, TRUB1, TRUB2, TSEN15, TSEN2, TSEN34, TSEN54, TSFM, TSLIG3A, TSLIG3B, TSN, TSNAX, TSR1, TSR2, TSR3, TST, TTF2, TUFM, TUT1, TUT4, TUT7, TXNL4A, TXNL4B, TYW1, TYW2, TYW3, TYW5, U2AF1, U2AF1L4, U2AF2, U2SURP, UBA1, UBA52, UBAP2, UBAP2L, UBTF, UHMK1, UNK, UPF1, UPF2, UPF3A, UPF3B, URB1, URB2, URM1, USB1, USP10, USP39, UTP11, UTP14A, UTP14C, UTP15, UTP18, UTP20, UTP23, UTP3, UTP6, VARS1, VARS2, WARS1, WARS2, WBP4, WDR12, WDR3, WDR36, WDR4, WDR43, WDR46, WDR5, WDR83, WRAP53, XAB2, XPO1, XPO4, XPO5, XPO6, XPO7, XPOT, XRCC6, XRN1, XRN2, YARS1, YARS2, YBX1, YBX2, YBX3, YRDC, YTHDC1, YTHDC2, YTHDF1, YTHDF2, YTHDF3, ZC3H10, ZC3H11A, ZC3H12A, ZC3H12B, ZC3H12C, ZC3H12D, ZC3H13, ZC3H14, ZC3H15, ZC3H18, ZC3H3, ZC3H4, ZC3H6, ZC3H7A, ZC3H7B, ZC3H8, ZC3HAV1, ZC3HAV1L, ZC3HC1, ZCCHC13, ZCCHC14, ZCCHC17, ZCCHC2, ZCCHC24, ZCCHC7, ZCCHC8, ZCCHC9, ZCRB1, ZFC3H1, ZFP36, ZFP36L1, ZFP36L2, ZFR, ZFR2, ZGPAT, ZMAT3, ZMAT5, ZNF106, ZNF239, ZNF326, ZNF346, ZNF385A, ZNF473, ZNF598, ZNF622, ZNF638, ZNF768, ZNFX1, ZNHIT6, ZRANB2, ZRSR2

Column: 401_2017_1785_MOESM6_ESM.xlsx-RBP-PMIDs-Table_S2_PubMed_IDs_for_all_abstracts_used_for_each_RBP_within_our_analysis_by_Watson
Caption: Supplementary material 6 (XLSX 1361 kb)
Genes (1459): A1CF, AAR2, AARS1, AARS2, AARSD1, ABCE1, ABCF1, ABT1, ACIN1, ACO1, ADAD1, ADAD2, ADAR, ADARB1, ADARB2, ADAT1, ADAT2, ADAT3, AEN, AFF1, AFF2, AFF3, AFF4, AGFG1, AGO1, AGO2, AGO3, AGO4, AIMP1, AIMP2, AKAP1, AKAP17A, AKAP8, AKAP8L, ALKBH1, ALKBH5, ALKBH8, ALYREF, ANGEL1, ANKHD1, ANKRD17, APEX1, API5, APOBEC1, APOBEC2, APOBEC3F, APOBEC3G, APOBEC3H, APOBEC4, APTX, AQR, ARL6IP4, ASCC1, ASH1L, ATXN1, ATXN1L, ATXN2L, AUH, AZGP1, BARD1, BAZ2A, BAZ2B, BCDIN3D, BCLAF1, BICC1, BMS1, BOLL, BOP1, BRCA1, BRIX1, BUD13, BYSL, BZW1, BZW2, C11orf68, C1D, C1QBP, CACTIN, CALR, CALR3, CANX, CAPRIN1, CAPRIN2, CARHSP1, CARS1, CARS2, CASC3, CAVIN1, CCAR1, CCAR2, CCDC59, CCDC86, CCNT1, CCNT2, CD2BP2, CDC40, CDC5L, CDK5RAP1, CDK9, CEBPZ, CELF1, CELF2, CELF3, CELF4, CELF6, CHERP, CHTOP, CIRBP, CLASRP, CLK1, CLK2, CLK3, CLK4, CLP1, CMSS1, CMTR1, CMTR2, CNBP, CNOT1, CNOT10, CNOT2, CNOT3, CNOT4, CNOT6, CNOT6L, CNOT7, CNOT8, CNOT9, CNP, CPEB1, CPEB2, CPEB3, CPEB4, CPSF1, CPSF2, CPSF3, CPSF4, CPSF6, CPSF7, CRNKL1, CRYZ, CSDC2, CSDE1, CSTF1, CSTF2, CSTF2T, CSTF3, CTIF, CTU1, CTU2, CWC15, CWC22, CWC25, CWC27, CWF19L1, CWF19L2, DALRD3, DAP3, DARS1, DARS2, DAZ1, DAZ2, DAZ3, DAZ4, DAZAP1, DAZL, DBR1, DCAF13, DCP1A, DCP1B, DCP2, DCPS, DDX1, DDX10, DDX17, DDX18, DDX19A, DDX19B, DDX20, DDX21, DDX23, DDX24, DDX25, DDX27, DDX28, DDX31, DDX39A, DDX39B, DDX3X, DDX3Y, DDX4, DDX41, DDX42, DDX43, DDX46, DDX47, DDX49, DDX5, DDX50, DDX51, DDX52, DDX53, DDX54, DDX55, DDX56, DDX59, DDX6, DDX60, DDX60L, DEK, DENR, DGCR8, DHX15, DHX16, DHX29, DHX30, DHX32, DHX33, DHX34, DHX35, DHX36, DHX37, DHX38, DHX40, DHX57, DHX58, DHX8, DHX9, DICER1, DIMT1, DIS3, DIS3L, DIS3L2, DKC1, DNAAF2, DNAAF6, DNAJC17, DNAJC21, DND1, DNMT1, DNMT3B, DNTTIP2, DQX1, DRG1, DRG2, DROSHA, DUS1L, DUS2, DUS3L, DUS4L, DUSP11, DXO, DYNC1H1, DYNLL1, DZIP1, DZIP1L, DZIP3, EARS2, EBNA1BP2, EDC3, EDC4, EED, EEF1A1, EEF1A2, EEF1AKMT2, EEF1B2, EEF1D, EEF1E1, EEF1G, EEF2, EEF2K, EEFSEC, EFTUD2, EIF1, EIF1AD, EIF1AX, EIF1AY, EIF1B, EIF2A, EIF2AK1, EIF2AK2, EIF2AK3, EIF2AK4, EIF2B1, EIF2B2, EIF2B3, EIF2B4, EIF2B5, EIF2D, EIF2S1, EIF2S2, EIF2S3, EIF3A, EIF3B, EIF3C, EIF3D, EIF3E, EIF3G, EIF3H, EIF3I, EIF3J, EIF3K, EIF3L, EIF3M, EIF4A1, EIF4A2, EIF4A3, EIF4B, EIF4E, EIF4E1B, EIF4E2, EIF4E3, EIF4ENIF1, EIF4G1, EIF4G2, EIF4G3, EIF4H, EIF5, EIF5A, EIF5A2, EIF5AL1, EIF5B, EIF6, ELAC1, ELAC2, ELAVL1, ELAVL2, ELAVL3, ELAVL4, EMG1, ENDOG, ENDOU, ENDOV, ENOX1, ENOX2, EPRS1, ERAL1, ERI1, ERI2, ERI3, ERN1, ERN2, ESF1, ESRP1, ESRP2, ESS2, ETF1, EWSR1, EXO1, EXOG, EXOSC1, EXOSC10, EXOSC2, EXOSC3, EXOSC4, EXOSC5, EXOSC6, EXOSC7, EXOSC8, EXOSC9, EZH2, FAM120A, FAM120B, FAM120C, FARS2, FARSA, FARSB, FASTK, FASTKD1, FASTKD2, FASTKD3, FASTKD4, FAU, FBL, FBXO17, FCF1, FIP1L1, FMR1, FRG1, FTO, FTSJ1, FTSJ3, FUBP1, FUBP3, FXR1, FXR2, FYTTD1, G3BP1, G3BP2, GAPDH, GAR1, GATB, GATC, GCFC2, GEMIN2, GEMIN4, GEMIN5, GEMIN6, GEMIN7, GEMIN8, GFM1, GFM2, GNL1, GNL2, GNL3, GNL3L, GPATCH1, GPATCH4, GPATCH8, GPKOW, GRSF1, GRWD1, GSPT1, GSPT2, GTF2F1, GTF3A, GTPBP1, GTPBP10, GTPBP2, GTPBP3, GTPBP4, GUF1, HABP4, HARS1, HARS2, HBS1L, HDLBP, HEATR1, HELZ, HELZ2, HENMT1, HEXIM1, HEXIM2, HINT3, HNRNPA0, HNRNPA3, HNRNPAB, HNRNPC, HNRNPCL1, HNRNPD, HNRNPDL, HNRNPF, HNRNPH1, HNRNPH2, HNRNPH3, HNRNPK, HNRNPL, HNRNPLL, HNRNPM, HNRNPR, HNRNPU, HNRNPUL1, HNRNPUL2, HTATSF1, IARS1, IARS2, IFIH1, IFIT1, IFIT1B, IFIT2, IFIT3, IFIT5, IGF2BP1, IGF2BP2, IGF2BP3, IGHMBP2, ILF2, ILF3, IMP3, IMP4, INTS1, INTS10, INTS11, INTS12, INTS2, INTS3, INTS4, INTS5, INTS6, INTS6L, INTS7, INTS8, INTS9, IPO11, IPO13, IPO4, IPO5, IPO7, IPO8, IPO9, IREB2, ISG20, ISG20L2, ISY1, JAKMIP1, KARS1, KAT8, KGD4, KHDC1, KHDRBS1, KHDRBS2, KHDRBS3, KHNYN, KHSRP, KIN, KPNB1, KRR1, L1TD1, LARP1, LARP1B, LARP4, LARP4B, LARP6, LARP7, LARS1, LARS2, LAS1L, LCMT2, LENG9, LIN28A, LIN28B, LONP1, LRPPRC, LRRC47, LRRFIP1, LRRFIP2, LSG1, LSM1, LSM10, LSM11, LSM12, LSM14A, LSM14B, LSM2, LSM3, LSM4, LSM5, LSM6, LSM7, LUC7L, LUC7L2, LUC7L3, LUZP4, MAEL, MAGOH, MAGOHB, MAK16, MARF1, MARS2, MAZ, MBNL1, MBNL2, MBNL3, MCTS1, MECP2, MEPCE, METTL1, METTL14, METTL2B, METTL3, METTL5, MEX3A, MEX3B, MEX3C, MEX3D, MIF4GD, MKRN1, MKRN2, MKRN3, MOV10, MOV10L1, MPHOSPH10, MPHOSPH6, MRM1, MRM2, MRM3, MRPL1, MRPL10, MRPL11, MRPL12, MRPL13, MRPL14, MRPL15, MRPL16, MRPL17, MRPL18, MRPL19, MRPL2, MRPL20, MRPL21, MRPL22, MRPL23, MRPL24, MRPL27, MRPL28, MRPL3, MRPL30, MRPL32, MRPL33, MRPL34, MRPL36, MRPL37, MRPL38, MRPL39, MRPL4, MRPL40, MRPL41, MRPL42, MRPL43, MRPL44, MRPL45, MRPL46, MRPL47, MRPL48, MRPL49, MRPL50, MRPL51, MRPL52, MRPL53, MRPL55, MRPL58, MRPL9, MRPS10, MRPS11, MRPS12, MRPS14, MRPS15, MRPS16, MRPS17, MRPS18A, MRPS18B, MRPS2, MRPS21, MRPS22, MRPS23, MRPS24, MRPS26, MRPS27, MRPS30, MRPS31, MRPS33, MRPS34, MRPS35, MRPS5, MRPS6, MRPS7, MRPS9, MRRF, MRTO4, MSI1, MSI2, MSL3, MTFMT, MTG1, MTHFSD, MTIF2, MTIF3, MTO1, MTPAP, MTREX, MTRF1, MTRF1L, MTRFR, MVP, MYEF2, N4BP1, NAA38, NAF1, NANOS1, NANOS2, NANOS3, NARS1, NARS2, NAT10, NCBP1, NCBP2, NCBP3, NFX1, NGDN, NHP2, NIFK, NIP7, NKRF, NMD3, NOA1, NOB1, NOC2L, NOC3L, NOCT, NOL10, NOL11, NOL12, NOL3, NOL6, NOL7, NOL8, NOL9, NOLC1, NOM1, NONO, NOP10, NOP14, NOP16, NOP2, NOP53, NOP56, NOP58, NOP9, NOVA1, NOVA2, NPM1, NPM2, NPM3, NR0B1, NSA2, NSRP1, NSUN2, NSUN3, NSUN4, NSUN5, NSUN6, NSUN7, NUCLEOLIN, NUDT16, NUDT16L1, NUDT21, NUFIP1, NUFIP2, NUP153, NUP42, NUTF2, NXF1, NXF2, NXF2B, NXF3, NXT1, NXT2, NYNRIN, OAS1, OAS2, OAS3, OASL, PA2G4, PABPC1, PABPC1L, PABPC3, PABPC4, PABPC4L, PABPC5, PABPN1, PABPN1L, PAIP1, PAIP2, PAIP2B, PAN2, PAN3, PAPOLA, PAPOLB, PAPOLG, PARK7, PARN, PARP1, PARP12, PARP4, PARS2, PATL1, PATL2, PCBP1, PCBP2, PCBP3, PCBP4, PCF11, PDCD11, PDCD4, PDCD7, PDE12, PEG10, PELO, PES1, PHAX, PHF5A, PHRF1, PIH1D1, PIH1D2, PIN4, PINX1, PIWIL1, PIWIL2, PIWIL3, PIWIL4, PLD6, PLRG1, PNN, PNO1, PNPT1, PNRC2, POLDIP3, POLR1E, POLR1G, POLR2A, POLR2B, POLR2D, POLR2E, POLR2F, POLR2G, POLR2H, POLR2I, POLR2J, POLR2J2, POLR2J3, POLR2K, POLR2L, POLRMT, POP1, POP4, POP5, POP7, PPAN, PPARGC1A, PPARGC1B, PPIE, PPIH, PPIL3, PPIL4, PPP1R10, PPP1R8, PPRC1, PPWD1, PQBP1, PRDX1, PRIM1, PRKDC, PRKRA, PRORP, PRP4K, PRPF18, PRPF19, PRPF3, PRPF31, PRPF38A, PRPF39, PRPF4, PRPF40A, PRPF40B, PRPF6, PRPF8, PRR3, PSIP1, PSMA1, PSMA6, PSPC1, PSTK, PTBP1, PTBP2, PTBP3, PTCD1, PTCD2, PTCD3, PTGES3, PTRH1, PTRH2, PTRHD1, PUF60, PUM1, PUM2, PUM3, PURA, PURB, PURG, PUS1, PUS10, PUS3, PUS7, PWP2, PYM1, QKI, QRSL1, QTRT1, QTRT2, R3HCC1L, R3HDM1, R3HDM2, RAE1, RALY, RALYL, RAMAC, RAN, RANBP17, RANBP2, RANBP6, RARS1, RARS2, RAVER1, RAVER2, RBBP6, RBFOX1, RBFOX2, RBFOX3, RBM10, RBM11, RBM12, RBM12B, RBM14, RBM15, RBM15B, RBM17, RBM19, RBM20, RBM22, RBM23, RBM24, RBM25, RBM26, RBM28, RBM3, RBM33, RBM34, RBM38, RBM39, RBM4, RBM42, RBM43, RBM44, RBM45, RBM46, RBM47, RBM4B, RBM5, RBM6, RBM7, RBM8A, RBMS1, RBMS2, RBMS3, RBMX, RBMX2, RBMXL1, RBMXL2, RBMY1A1, RBPMS, RBPMS2, RC3H1, RC3H2, RCL1, RDM1, REPIN1, REXO1, REXO2, REXO4, RIDA, RIGI, RIOK1, RIOK2, RIOK3, RNASE1, RNASE10, RNASE11, RNASE13, RNASE2, RNASE3, RNASE4, RNASE6, RNASE7, RNASE8, RNASE9, RNASEH1, RNASEH2A, RNASEH2B, RNASEH2C, RNASEK, RNASEL, RNASET2, RNF113A, RNF113B, RNF17, RNGTT, RNH1, RNMT, RNPC3, RNPS1, RO60, RP9, RPF1, RPF2, RPL10, RPL10A, RPL10L, RPL11, RPL12, RPL13, RPL13A, RPL14, RPL15, RPL17, RPL18, RPL18A, RPL19, RPL21, RPL22, RPL22L1, RPL23, RPL23A, RPL24, RPL26, RPL26L1, RPL27, RPL27A, RPL28, RPL29, RPL3, RPL30, RPL31, RPL32, RPL34, RPL35, RPL35A, RPL36, RPL36A, RPL36AL, RPL37, RPL37A, RPL38, RPL39, RPL39L, RPL3L, RPL4, RPL41, RPL5, RPL6, RPL7, RPL7A, RPL7L1, RPL8, RPL9, RPLP0, RPLP1, RPLP2, RPP14, RPP21, RPP25, RPP30, RPP38, RPP40, RPS10, RPS11, RPS12, RPS13, RPS14, RPS15, RPS15A, RPS16, RPS17, RPS18, RPS19, RPS19BP1, RPS2, RPS20, RPS21, RPS23, RPS24, RPS25, RPS26, RPS27, RPS27A, RPS27L, RPS28, RPS29, RPS3, RPS3A, RPS4X, RPS4Y1, RPS4Y2, RPS5, RPS6, RPS7, RPS8, RPS9, RPSA, RPUSD2, RRBP1, RRP1, RRP12, RRP15, RRP1B, RRP36, RRP7A, RRP8, RRP9, RRS1, RSL1D1, RSL24D1, RSRC1, RTCA, RTCB, RTF1, RTL3, RUVBL1, RUVBL2, SAFB, SAFB2, SAMD4A, SAMD4B, SAMHD1, SAP18, SARNP, SARS2, SART1, SART3, SBDS, SCAF1, SCAF11, SCAF4, SCAF8, SECISBP2, SECISBP2L, SEPSECS, SERBP1, SETD1A, SETD1B, SETD7, SF1, SF3A1, SF3A2, SF3A3, SF3B1, SF3B2, SF3B3, SF3B4, SF3B5, SF3B6, SFPQ, SFSWAP, SHQ1, SIDT1, SIDT2, SKIC2, SKIC8, SLBP, SLC4A1AP, SLIRP, SLTM, SLU7, SMAD1, SMAD2, SMAD3, SMAD4, SMAD5, SMAD6, SMAD7, SMAD9, SMG1, SMG5, SMG6, SMG7, SMG8, SMG9, SMN1, SMN2, SMNDC1, SND1, SNIP1, SNRNP200, SNRNP25, SNRNP27, SNRNP35, SNRNP40, SNRNP70, SNRPA, SNRPA1, SNRPB, SNRPB2, SNRPC, SNRPD1, SNRPD2, SNRPD3, SNRPE, SNRPF, SNRPG, SNRPN, SNU13, SNUPN, SNW1, SON, SPATS2, SPATS2L, SPEN, SPOUT1, SRA1, SRBD1, SREK1, SRFBP1, SRP14, SRP19, SRP54, SRP68, SRP72, SRP9, SRPK2, SRPRA, SRRM1, SRRM2, SRRM3, SRRM4, SRRT, SRSF1, SRSF10, SRSF11, SRSF12, SRSF2, SRSF3, SRSF4, SRSF5, SRSF6, SRSF7, SRSF8, SRSF9, SSB, SSU72, STAU1, STAU2, STN1, STRAP, STRBP, SUB1, SUGP1, SUGP2, SUPT4H1, SUPT5H, SUPT6H, SUPV3L1, SURF6, SUZ12, SWT1, SYF2, SYMPK, SYNCRIP, TAF9, TARBP1, TARBP2, TARS1, TARS2, TARS3, TBL3, TCERG1, TCOF1, TDRD1, TDRD10, TDRD12, TDRD3, TDRD5, TDRD6, TDRD7, TDRD9, TDRKH, TEFM, TENT2, TENT4A, TENT4B, TENT5A, TEP1, TERT, TEX13A, TFAM, TFB1M, TFB2M, TFIP11, TGS1, THG1L, THOC1, THOC2, THOC3, THOC5, THOC6, THOC7, THRAP3, THUMPD1, THUMPD2, TIA1, TIAL1, TIPARP, TLR3, TLR7, TLR8, TNPO1, TNPO2, TNPO3, TNRC6A, TNRC6B, TNRC6C, TOE1, TOP1, TOP3B, TPR, TRA2A, TRA2B, TRDMT1, TRIM21, TRIM25, TRIM56, TRIM71, TRIT1, TRMT1, TRMT10A, TRMT10C, TRMT11, TRMT112, TRMT1L, TRMT2A, TRMT44, TRMT5, TRMT6, TRMT61A, TRMT61B, TRMU, TRNAU1AP, TRNT1, TRPT1, TRUB1, TRUB2, TSEN15, TSEN2, TSEN34, TSEN54, TSFM, TSLIG3A, TSLIG3B, TSN, TSNAX, TSR1, TSR2, TSR3, TST, TTF2, TUFM, TUT1, TUT4, TUT7, TXNL4A, TXNL4B, TYW1, TYW2, TYW3, TYW5, U2AF1, U2AF1L4, U2AF2, U2SURP, UBA1, UBA52, UBAP2, UBAP2L, UBTF, UHMK1, UNK, UPF1, UPF2, UPF3A, UPF3B, URB1, URB2, URM1, USB1, USP10, USP39, UTP11, UTP14A, UTP14C, UTP15, UTP18, UTP20, UTP23, UTP3, UTP6, VARS1, VARS2, WARS1, WARS2, WBP4, WDR12, WDR3, WDR36, WDR4, WDR43, WDR46, WDR5, WDR83, WRAP53, XAB2, XPO1, XPO4, XPO5, XPO6, XPO7, XPOT, XRCC6, XRN1, XRN2, YARS1, YARS2, YBX1, YBX2, YBX3, YRDC, YTHDC1, YTHDC2, YTHDF1, YTHDF2, YTHDF3, ZC3H10, ZC3H11A, ZC3H12A, ZC3H12B, ZC3H12C, ZC3H12D, ZC3H13, ZC3H14, ZC3H15, ZC3H18, ZC3H3, ZC3H4, ZC3H6, ZC3H7A, ZC3H7B, ZC3H8, ZC3HAV1, ZC3HAV1L, ZC3HC1, ZCCHC13, ZCCHC14, ZCCHC17, ZCCHC2, ZCCHC24, ZCCHC7, ZCCHC8, ZCCHC9, ZCRB1, ZFC3H1, ZFP36, ZFP36L1, ZFP36L2, ZFR, ZFR2, ZGPAT, ZMAT3, ZMAT5, ZNF106, ZNF239, ZNF326, ZNF346, ZNF385A, ZNF473, ZNF598, ZNF622, ZNF638, ZNF768, ZNFX1, ZNHIT6, ZRANB2, ZRSR2

Column: 401_2017_Article_1785.nxml--Protein
Caption: (IHC) of lumbar spinal cord and cerebellum from SALS, C9-ALS and non-neurologic disease controls. RBM4**5**  Validation studies summary for top-ten IBM Watson proteinAltered localization—spinal cordhnRNPUSYNCRIPRBM45RBMS3SRSF2hnRNPH2NUPL2CAPRIN1RBM6MTHFSD
Genes (8): CAPRIN1, MTHFSD, NUP42, RBM45, RBM6, RBMS3, SRSF2, SYNCRIP

Column: 401_2017_Article_1785.nxml--Known_Gene_set
Genes (11): ANG, ARHGEF28, ATXN2, FUS, GLE1, HNRNPA1, HNRNPA2B1, MATR3, SETX, TAF15, TARDBP
